Gene lists read by software from the paper's tables and supplementary files (Rummagene). Names were converted to human gene symbols, whatever the organism studied; row order is not kept.

Genes (144): ABCA1 ABCA7 ADAM10 ADAMTS9 AFF1 ALPK3 ANKRD55 ANO4 APOC1 APOE APP ARHGAP20 ARHGAP45 ATXN1 ATXN7L1 BCAS3 BCL3 BIN1 BLOC1S3 BZW2 C9orf72 CACNA1G CAMK4 CD2AP CD33 CDON CEACAM16 CELF2 CHAF1B CHRNA7 CLMN CLU CNTNAP2 CR1 CRADD CSMD1 CTNNA2 CYCS DCHS2 DIP2C DISC1 DMXL1 ELMO1 EPHA1 EXOC4 FMN2 FRMD4A FRMD6 GAB2 GABRG3 GMNC GPC6 GRIN3B GRN GSTM3 HECW1 HFE HHEX HMGCR HRK IDE IL10 IL6 KCNV2 KIF11 LEMD2 LIMS2 LIPC LUZP2 MAN2A1 MAPT MARK4 MEGF10 MLN MMP12 MMP3 MOBP MPP7 MPZL1 MRPL10 MS4A4A MS4A6A MS4A6E MSRA MTHFD1L MYO16 NARS1 NARS2 NCS1 NCSTN NECTIN2 NKAIN2 NOTCH3 OSBPL7 OSTN PARVB PAX2 PCDH11X PCED1B PCNX1 PDE7B PICALM PLEKHG1 PLPP4 POLN PPP1R37 PPP1R3B PPP3R1 PRRC2C PSEN1 PSEN2 PSMA1 RELN RFC3 RIMBP2 RNFT2 RRAS2 SAP30L SASH1 SEC11C SLC28A1 SLC2A9 SLC4A1AP SLC4A8 SORL1 SP6 SPON1 ST18 STK11 STK24 STK32B TF TGM6 TOMM40 TREM2 TSPAN13 TTLL7 VAT1L VCP VLDLR VSNL1 ZNF224 ZNF320 ZNF592
Column: pone.0140885.s015.xlsx-Sheet1-Unnamed_1
Caption: 1D, S4 Table [18, 26–29] as well as 149 ALZ gene loci (Fig 1E, **S5 Table**)  Genes associated with Alzheimer's Disease.(XLSX)  Click here for additional data file

Genes (145): ABCA1 ABCA7 ADAM10 ADAMTS9 AFF1 ALPK3 ANKRD55 ANO4 APOC1 APOE APP ARHGAP20 ARHGAP45 ATXN1 ATXN7L1 BCAS3 BCL3 BIN1 BLOC1S3 BZW2 C9orf72 CACNA1G CAMK4 CD2AP CD33 CDON CEACAM16 CELF2 CHAF1B CHRNA7 CLMN CLU CNTNAP2 CR1 CRADD CSMD1 CTNNA2 CYCS DCHS2 DIP2C DISC1 DMXL1 ELMO1 EPHA1 EXOC4 FMN2 FRMD4A FRMD6 GAB2 GABRG3 GMNC GPC6 GRIN3B GRN GSTM3 HECW1 HFE HHEX HMGCR HRK IDE IL10 IL6 KCNV2 KIF11 LEMD2 LIMS2 LIPC LUZP2 MAN2A1 MAPT MARK4 MEGF10 MLN MMP12 MMP3 MOBP MPP7 MPZL1 MRPL10 MS4A4A MS4A4E MS4A6A MS4A6E MSRA MTHFD1L MYO16 NARS1 NARS2 NCS1 NCSTN NECTIN2 NKAIN2 NOTCH3 OSBPL7 OSTN PARVB PAX2 PCDH11X PCED1B PCNX1 PDE7B PICALM PLEKHG1 PLPP4 POLN PPP1R37 PPP1R3B PPP3R1 PRRC2C PSEN1 PSEN2 PSMA1 RELN RFC3 RIMBP2 RNFT2 RRAS2 SAP30L SASH1 SEC11C SLC28A1 SLC2A9 SLC4A1AP SLC4A8 SORL1 SP6 SPON1 ST18 STK11 STK24 STK32B TF TGM6 TOMM40 TREM2 TSPAN13 TTLL7 VAT1L VCP VLDLR VSNL1 ZNF224 ZNF320 ZNF592
Column: pone.0140885.s015.xlsx-Sheet1-Unnamed_3
Caption: 1D, S4 Table [18, 26–29] as well as 149 ALZ gene loci (Fig 1E, **S5 Table**)  Genes associated with Alzheimer's Disease.(XLSX)  Click here for additional data file

Genes (197): A2M ABCC1 ACE ADAM33 ADRB2 AGER AHNAK ALOX5AP ANXA11 ANXA5 APIP AQP5 ARMC2 ASRGL1 ATP2C2 ATP7A BCL2 BDKRB2 BICD1 CASP10 CAT CCDC38 CCHCR1 CCR2 CD14 CD40 CD63 CD86 CD96 CDC123 CDC6 CDKN1A CDYL CFDP1 CFTR CHI3L1 CHRNA3 CHRNA4 CHRNA5 CLCA1 COL4A3 CRP CSF2 CSF3 CTLA4 CTSS CXCR2 CYBA CYP1A1 CYP1A2 CYP2A6 CYP2E1 CYP2F1 CYP3A5 DEFB1 DEFB4A EDN1 EDNRB EFEMP2 EGLN2 EHF ELN EPHX1 ESR1 EYA1 FAM13A FBLN5 FBN1 FGB FGF10 FTO FUT8 GC GCLC GCLM GSTCD GSTM1 GSTO1 GSTO2 GSTP1 HCK HDAC4 HHIP HLA-DPB1 HLA-DRA HLA-DRB1 HMOX1 HNF1A HTR4 HYDIN IFNG IL10 IL12B IL13 IL13RA1 IL17F IL1A IL1B IL1RN IL2 IL27 IL4 IL4R IL5 IL6 IL6R IREB2 JAKMIP3 KCNE2 KCNMB1 KEAP1 LEP LEPR LRMDA LRP1 LTA LTA4H LTBP4 MBL2 MECOM MFAP2 MIA MICB MMP1 MMP14 MMP15 MMP2 MMP3 MMP9 MSR1 NAT2 NCR3 NFE2L2 NFKBIB NOS3 NQO1 NR3C1 NTM OGG1 OPCML OR4X1 P2RX7 PDE4D PELI2 PLAUR PLCE1 PPARG PSORS1C1 PTEN PTGDR PTGS2 RAB4B RARB RNF150 SCGB1A1 SERPINA1 SERPINA3 SERPINE2 SFTPA1 SFTPA2 SFTPB SFTPC SFTPD SIRT2 SLC11A1 SLC6A4 SMAD3 SMOC2 SOCS5 SOD2 SOD3 SOX5 SPATA9 STAT1 STAT3 STAT6 STIP1 TBXA2R TGFB1 TGFB2 TGFBR3 THSD4 TIMP1 TIMP2 TLR4 TNF TNS1 TP53 TRPV4 TSLP VDR VEGFA WNT7A XRCC1 XRCC5 ZBTB9 ZKSCAN3
Column: pone.0140885.s021.xlsx-suppTable-Supplementary_Table_11_FPKM_expression_of_exons_stratified_by_expression_in_COPD_and_control_patients
Caption: FPKM expression of exons stratified by expression in COPD and control patients.(XLSX)  Click here for additional data file

Genes (130): ACHE ADAM30 ADAMTS9 ADCY5 AGMO ANK1 AP3S2 ARAP1 ARF5 BARX2 BCL11A C2CD4A C2CD4B CAMK1D CAPN10 CCN4 CCNQ CDC123 CDKAL1 CDKN2A CDKN2B CMIP CNTN1 COX7B2 CR2 CRY2 CTCFL DCD DGKB DUSP9 ETFA F3 FADS1 FITM2 FTO G6PC2 GABRA4 GALNT18 GCC1 GCK GCKR GIPR GLIS3 GPSM1 GRB14 GRK5 HHEX HLA-DQA2 HMG20A HMGA2 HNF1A HNF1B HNF4A HUNK IDE IGF2BP2 IRS1 ITGB6 JAZF1 KCNJ11 KCNK16 KCNQ1 KIF11 KLF14 LAMA1 LEP LGR5 LPIN2 MADD MAEA MAP3K1 MAP4K2 MAP4K5 MARCHF1 MT1B MTNR1B NOTCH2 NXN OASL PALM2AKAP2 PAX4 PCK1 PCNX2 PEPD PEX5L PLS1 PPARG PRC1 PROX1 PSMD6 PTPRD R3HDML RASGRP1 RBM38 RBM43 RBMS1 RHOU RND3 SACS SDHAF4 SGCG SLC16A13 SLC2A2 SLC30A8 SLC44A3 SND1 SP6 SPRY2 SRR ST6GAL1 SYK SYN2 TCERG1L TCF7L2 TGFBR3 THADA TMEM163 TMEM45B TP53INP1 TSPAN8 UBE2E2 VEGFA VPS13C VPS26A WFS1 WWOX ZBED3 ZFAND3 ZFAND6 ZPLD1
Column: pone.0140885.s014.xlsx-Sheet1-Unnamed_1
Caption: loci (Fig 1C, S3 Table) [18, 22–25] and 135 T2D gene loci (Fig 1D, **S4 Table**)  Genes associated with Type 2 Diabetes.(XLSX)  Click here for additional data file

Genes (129): ACHE ADAM30 ADAMTS9 ADCY5 AGMO ANK1 AP3S2 ARAP1 ARF5 BARX2 BCL11A C2CD4A C2CD4B CAMK1D CAPN10 CCN4 CCNQ CDC123 CDKAL1 CDKN2A CDKN2B CMIP CNTN1 COX7B2 CR2 CRY2 CTCFL DCD DGKB DUSP9 ETFA F3 FADS1 FITM2 FTO G6PC2 GABRA4 GALNT18 GCC1 GCK GCKR GIPR GLIS3 GPSM1 GRB14 GRK5 HHEX HLA-DQA2 HMG20A HMGA2 HNF1A HNF1B HNF4A HUNK IDE IGF2BP2 IRS1 ITGB6 JAZF1 KCNJ11 KCNK16 KCNQ1 KIF11 KLF14 LAMA1 LEP LGR5 LPIN2 MADD MAEA MAP3K1 MAP4K2 MAP4K5 MARCHF1 MT1B MTNR1B NOTCH2 NXN OASL PAX4 PCK1 PCNX2 PEPD PEX5L PLS1 PPARG PRC1 PROX1 PSMD6 PTPRD R3HDML RASGRP1 RBM38 RBM43 RBMS1 RHOU RND3 SACS SDHAF4 SGCG SLC16A13 SLC2A2 SLC30A8 SLC44A3 SND1 SP6 SPRY2 SRR ST6GAL1 SYK SYN2 TCERG1L TCF7L2 TGFBR3 THADA TMEM163 TMEM45B TP53INP1 TSPAN8 UBE2E2 VEGFA VPS13C VPS26A WFS1 WWOX ZBED3 ZFAND3 ZFAND6 ZPLD1
Column: pone.0140885.s014.xlsx-Sheet1-Unnamed_3
Caption: loci (Fig 1C, S3 Table) [18, 22–25] and 135 T2D gene loci (Fig 1D, **S4 Table**)  Genes associated with Type 2 Diabetes.(XLSX)  Click here for additional data file

Genes (200): A2M ABCC1 ACE ADAM33 ADRB2 AGER ALOX5AP ANXA11 ANXA5 APIP AQP5 ARMC2 ASRGL1 ATP2C2 ATP7A BCL2 BDKRB2 BICD1 CASP10 CAT CCDC38 CCHCR1 CCL5 CCR2 CD14 CD40 CD63 CD86 CD96 CDC123 CDC6 CDKN1A CDYL CFDP1 CFTR CHI3L1 CLCA1 COL4A3 CRP CSF2 CSF3 CTLA4 CTSS CXCL8 CXCR2 CYBA CYP1A1 CYP1A2 CYP2A6 CYP2E1 CYP2F1 CYP3A5 DEFB1 DEFB4A EDN1 EDNRB EFEMP2 EGLN2 EHF ELN EPHX1 ESR1 EYA1 FAM13A FBLN5 FBN1 FGB FGF10 FTO FUT8 GC GCLC GCLM GSTCD GSTM1 GSTO1 GSTO2 GSTP1 GSTT1 HCK HDAC4 HHIP HLA-C HLA-DPB1 HLA-DQA1 HLA-DQB1 HLA-DRA HLA-DRB1 HMOX1 HNF1A HTR4 HYDIN IFNG IL10 IL12B IL13 IL13RA1 IL17F IL1A IL1B IL1RN IL2 IL27 IL4 IL4R IL5 IL6 IL6R IREB2 JAKMIP3 KCNE2 KCNMB1 KEAP1 LEP LEPR LRMDA LRP1 LTA LTA4H LTBP4 MBL2 MECOM MFAP2 MIA MICB MMP1 MMP12 MMP14 MMP15 MMP2 MMP3 MMP9 MSR1 NAT2 NCR3 NFE2L2 NFKBIB NOS3 NQO1 NR3C1 NTM OGG1 OPCML OR4X1 P2RX7 PDE4D PELI2 PLAUR PLCE1 PPARG PSORS1C1 PTEN PTGDR PTGS2 RAB4B RARB RNF150 SCGB1A1 SERPINA1 SERPINA3 SERPINE2 SFTPA1 SFTPA2 SFTPB SFTPC SFTPD SIRT2 SLC11A1 SLC6A4 SMAD3 SMOC2 SOCS5 SOD2 SOD3 SOX5 SPATA9 STAT1 STAT3 STAT6 STIP1 TBXA2R TGFB1 TGFB2 TGFBR3 THSD4 TIMP1 TIMP2 TLR4 TNF TNS1 TP53 TRPV4 TSLP VDR VEGFA WNT7A XRCC1 XRCC5 ZBTB9 ZKSCAN3
Column: pone.0140885.s011.xls-NewTable1_moreinfo_csv-Unnamed_1
Caption: yield a total set of 206 putative COPD-associated gene loci (Fig 1B, right, and **S1 Table**)  COPD-associated genes and information.(XLS)  Click here for additional data file

Genes (204): A2M ABCC1 ACE ADAM33 ADRB2 AGER AHNAK ALOX5AP ANXA11 ANXA5 APIP AQP5 ARMC2 ASRGL1 ATP2C2 ATP7A BCL2 BDKRB2 BICD1 C1D CASP10 CAT CCDC38 CCHCR1 CCL5 CCR2 CD14 CD40 CD63 CD86 CD96 CDC123 CDC6 CDKN1A CDYL CFDP1 CFTR CHI3L1 CHRNA3 CHRNA4 CHRNA5 CLCA1 COL4A3 CRP CSF2 CSF3 CTLA4 CTSS CXCL8 CXCR2 CYBA CYP1A1 CYP1A2 CYP2A6 CYP2E1 CYP2F1 CYP3A5 DEFB1 DEFB4A EDN1 EDNRB EFEMP2 EGLN2 EHF ELN EPHX1 ESR1 EYA1 FAM13A FBLN5 FBN1 FGB FGF10 FTO FUT8 GC GCLC GCLM GSTCD GSTM1 GSTO1 GSTO2 GSTP1 GSTT1 HCK HDAC4 HHIP HLA-C HLA-DPB1 HLA-DQA1 HLA-DQB1 HLA-DRA HLA-DRB1 HMOX1 HNF1A HTR4 HYDIN IFNG IL10 IL12B IL13 IL13RA1 IL17F IL1A IL1B IL1RN IL2 IL27 IL4 IL4R IL5 IL6 IL6R IREB2 JAKMIP3 KCNE2 KCNMB1 KEAP1 LEP LEPR LRMDA LRP1 LTA LTA4H MBL2 MECOM MFAP2 MIA MICB MMP1 MMP12 MMP14 MMP15 MMP2 MMP3 MMP9 MSR1 NAT2 NCR3 NFE2L2 NFKBIB NOS3 NQO1 NR3C1 NTM OGG1 OPCML OR4X1 P2RX7 PDE4D PELI2 PLAUR PLCE1 PPARG PSORS1C1 PTEN PTGDR PTGS2 RAB4B RARB RNF150 SCGB1A1 SERPINA1 SERPINA3 SERPINE2 SFTPA1 SFTPA2 SFTPB SFTPC SFTPD SIRT2 SLC11A1 SLC6A4 SMAD3 SMOC2 SOCS5 SOD2 SOD3 SOX5 SPATA9 STAT1 STAT3 STAT6 STIP1 TBXA2R TGFB1 TGFB2 TGFBR3 THSD4 TIMP1 TIMP2 TLR4 TNF TNS1 TP53 TRPV4 TSLP VDR VEGFA WNT7A XRCC1 XRCC5 ZBTB9 ZKSCAN3
Column: pone.0140885.s011.xls-NewTable1_moreinfo_csv-Unnamed_4
Caption: yield a total set of 206 putative COPD-associated gene loci (Fig 1B, right, and **S1 Table**)  COPD-associated genes and information.(XLS)  Click here for additional data file

Genes (196): A2M ABCC1 ACE ADAM33 ADRB2 AGER AHNAK ALOX5AP ANXA11 ANXA5 APIP AQP5 ARMC2 ASRGL1 ATP2C2 ATP7A BCL2 BDKRB2 BICD1 CASP10 CAT CCDC38 CCHCR1 CCL5 CCR2 CD14 CD40 CD63 CD86 CD96 CDC123 CDC6 CDKN1A CDYL CFDP1 CFTR CHI3L1 CHRNA3 CHRNA4 CHRNA5 CLCA1 COL4A3 CRP CSF2 CSF3 CTLA4 CTSS CXCL8 CXCR2 CYBA CYP1A1 CYP1A2 CYP2A6 CYP2E1 CYP2F1 CYP3A5 DEFB1 DEFB4A EDN1 EDNRB EFEMP2 EGLN2 EHF ELN EPHX1 ESR1 EYA1 FAM13A FBLN5 FBN1 FGB FGF10 FTO FUT8 GC GCLC GCLM GSTCD GSTM1 GSTO1 GSTO2 GSTP1 HCK HDAC4 HHIP HLA-DPB1 HLA-DRA HLA-DRB1 HMOX1 HNF1A HTR4 HYDIN IFNG IL10 IL12B IL13 IL13RA1 IL17F IL1A IL1B IL1RN IL2 IL27 IL4 IL4R IL5 IL6 IL6R IREB2 JAKMIP3 KCNE2 KCNMB1 KEAP1 LEP LEPR LRMDA LRP1 LTA4H LTBP4 MBL2 MECOM MFAP2 MIA MICB MMP1 MMP12 MMP14 MMP15 MMP2 MMP3 MMP9 MSR1 NAT2 NFE2L2 NFKBIB NOS3 NQO1 NR3C1 NTM OGG1 OPCML OR4X1 P2RX7 PDE4D PELI2 PLAUR PLCE1 PPARG PSORS1C1 PTEN PTGDR PTGS2 RAB4B RARB RNF150 SCGB1A1 SERPINA1 SERPINA3 SERPINE2 SFTPA1 SFTPA2 SFTPB SFTPC SFTPD SIRT2 SLC11A1 SLC6A4 SMAD3 SMOC2 SOCS5 SOD3 SOX5 SPATA9 STAT1 STAT3 STAT6 STIP1 TBXA2R TGFB1 TGFB2 TGFBR3 THSD4 TIMP1 TIMP2 TLR4 TNS1 TP53 TRPV4 TSLP VDR VEGFA WNT7A XRCC1 XRCC5 ZBTB9 ZKSCAN3
Column: pone.0140885.s011.xls-NewTable1_moreinfo_csv-Unnamed_14
Caption: yield a total set of 206 putative COPD-associated gene loci (Fig 1B, right, and **S1 Table**)  COPD-associated genes and information.(XLS)  Click here for additional data file

Genes (44): ABCA3 ATP11A BRSK2 CCL18 CDKN1A CHI3L1 CRHR1 CXCL13 CXCL8 DKC1 DPP9 DSP ELMOD2 FAM13A HLA-DRB1 IL1RN KANSL1 MAPT MDGA2 MMP1 MMP7 MUC1 MUC2 MUC5AC MUC5B POSTN RTEL1 SFTPA1 SFTPA2 SFTPC SFTPD SPP1 SPPL2C STH STN1 TAB1 TERT TGFB1 TINF2 TLR3 TOLLIP TP53 UCN3 VEGFA
Column: pone.0140885.s019.xlsx-NewTableIPF_moreinfo_csv-Unnamed_1; pone.0140885.s019.xlsx-NewTableIPF_moreinfo_csv-Unnamed_3
Caption: mucus and impaired lung function. We found 45 genes associated with IPF [18, 85–87] (**S9 Table**)  Genes associated with idiopathic pulmonary fibrosis.(XLSX)  Click here for additional data file

Genes (101): AAK1 ACMSD ATF6 ATP13A2 ATXN2 ATXN3 BMP4 BORCS7 BRINP1 BST1 C9orf72 CCAR2 CCDC62 CCDC82 CLRN3 CNKSR3 CNNM2 COL13A1 CSF1R CTC1 CYP17A1 DCTN1 DGKQ DLG2 DNAJC6 DSG3 EIF4G1 FBXO7 FGF20 FMR1 GAK GBA1 GCH1 GIGYF2 GPNMB GRN HIP1R HLA-DRA HLA-DRB5 HTRA2 ISM1 ITGA8 KANSL1 LAMP3 LMNB1 LRRK2 MAPT MCCC1 MMRN1 MPP2 NSF NUCKS1 OCA2 ODAPH PANK2 PARK7 PGAP1 PINK1 PLA2G6 PLEKHM1 PM20D1 POLG PRDM15 PRKN PRRG4 PRSS53 QSER1 RAB29 RAI1 RIT2 SCARB2 SEMA5A SFXN2 SH3GL2 SLC2A13 SLC41A1 SLC45A3 SNCA SPG11 SPPL2C SPR SREBF1 STAP1 STBD1 STH STK39 STX1B SUCO SYT11 SYT4 TACR1 TARDBP TAS1R2 TCIM TH TMC3 UCHL1 UNC13B USP25 VPS35 WNT3
Column: pone.0140885.s013.xlsx-Sheet1-Unnamed_1; pone.0140885.s013.xlsx-Sheet1-Unnamed_3
Caption: reviews and the NHGRI GWAS resource. We identified 103 PRK gene loci (Fig 1C, **S3 Table**)  Genes associated with Parkinson's disease.(XLSX)  Click here for additional data file

Genes (80): ADIPOQ ADIPOR2 ADRB2 AGTR2 AHRR APIP BEST2 BEST4 CAV2 CD14 CDH8 CEACAM4 CFTR CLCA1 CLCA2 CLCA4 CXCL8 CXCR2 EDNRA EHF FAS FASN GOPC GSTM1 GSTP1 GSTT1 HLA-DQB1 HLA-DRA HLA-F IFNGR1 IFRD1 IL10 IL1B KDELR2 KRT18 KRT8 LEP LTA MBL2 MSRA MUC2 MUCL3 NHERF1 NHERF2 PDLIM7 PDZK1 PLA2G2A POMC PON2 PRKAA1 PRKAA2 PRSS8 S100A11 S100P SAT1 SAT2 SCNN1A SCNN1B SCNN1G SERPINA1 SFTPA1 SFTPD SLC26A2 SLC38A1 SLC38A2 SLC8A3 SMPD1 ST3GAL4 STAT3 STOM STX12 STX8 TCF7L2 TGFB1 TLR2 TLR4 TLR5 TLR9 TNF TNFRSF1A
Column: pone.0140885.s020.xlsx-NewTableCF_moreinfo_csv-Unnamed_1; pone.0140885.s020.xlsx-NewTableCF_moreinfo_csv-Unnamed_3
Caption: IPF associated genes and CF modulators separately share ~31% different COPD-associated genes (S9 and **S10**)  Cystic fibrosis modulatory genes.(XLSX)  Click here for additional data file

Genes (329): ABCA13 ABCC1 ABCC9 ABHD12B ACE ADAM19 ADAM33 ADARB1 ADARB2 ADGRG6 ADGRL4 ADGRV1 ADORA2B ADRA1D ADRB2 AFDN AGBL4 AGER AGO4 AHRR ALOX15 ANKRD2 ANKRD44 ANKRD7 ANXA5 AQP5 ARB2A ARHGAP29 ARMC2 ASB1 ATP10B ATP12A ATRNL1 ATXN7 AUH B3GAT1 B9D2 BAG6 BICD1 BRD10 BTRC C5AR1 CADM1 CADM2 CAST CAT CCDC149 CCDC174 CCDC38 CCDC71L CCDC91 CCDC97 CCL1 CCL11 CCL5 CD86 CDC123 CDC6 CDH13 CDYL CFAP47 CFDP1 CFTR CHD7 CHI3L1 CHIA CHRM3 CHRNA3 CHRNA5 CHRNB4 CLCA1 CLPTM1L CLSTN2 CNTN5 COL1A2 CRACD CRLF2 CRP CSF2 CSF3 CSMD1 CTLA4 CXCL10 CXCL8 CXCR1 CXCR3 CYP1A1 CYP1A2 CYP1B1 CYP2A13 CYP2A6 CYP2F1 CYYR1 DAAM1 DAAM2 DCN DEFB1 DEUP1 DLG1 DNAH6 DNMT3B DOCK4 DPP10 DSCAM EDN1 EFHC1 EGFR EGR1 EIF4ENIF1 ELANE ELN EPHX1 ERBB4 EYA2 FAM13A FAM227B FBXL7 FGB FGF7 FHIT FLCN FOCAD FRK FTO FUT9 GC GCLC GEMIN5 GLIS3 GRM1 GSTCD GSTM1 GSTM3 GSTO2 GSTP1 GSTT1 GYPA HHIP HMOX1 HNRNPLL HNRNPUL1 HSF2 HTR4 HYKK ICAM1 IFNG IFNGR2 IGF1R IL10 IL10RA IL12A IL13 IL13RA1 IL16 IL17A IL17F IL1B IL4R IL6 IL6R INTS2 IREB2 ITGA1 ITGB8 ITPR1 JAM2 KCNH5 KCNH7 KCNJ6 KDM1B KEAP1 KIAA1210 KYAT3 LAMA1 LINGO2 LIPF LIPM LMX1A LRMDA LRP1 LRRC49 LRRC9 LTA M1AP MACROD2 MAP10 MARCHF1 MAST2 MCC MECOM MFAP2 MICB MMP1 MMP12 MMP15 MMP3 MMP9 MOB3B MOXD1 MSANTD3 MSR1 MTHFD1L MTMR3 MTUS2 MUC5B MYH7B MYO16 NCOA5 NDUFS4 NEDD4L NFE2L2 NFKB1 NFKBIB NHLRC2 NID2 NNMT NOD2 NOS3 NRG3 OPCML OSBPL6 PAX3 PBRM1 PDE4A PDE4D PDZD2 PHACTR2 PHEX PI3 PIEZO2 PKN2 PLA2G2D PLAUR PLCE1 PPHLN1 PPP1R14C PROM1 PRSS35 PRUNE2 PTCHD1 PTEN PTGS2 PTPRD PTX3 RAB4B RARA RARB RBFOX1 RCSD1 RHBDD1 RHOU RPH3A RPS6KA2 SCGB1A1 SCN1A SEMA6D SERINC1 SERPINA1 SERPINA3 SERPINA5 SERPINE2 SFTPA1 SFTPB SFTPC SFTPD SIRT1 SLC11A1 SLC18A2 SLC24A3 SLC26A4 SLC27A6 SLC44A1 SLC6A4 SLPI SMAD3 SNRPN SNTG1 SNX9 SOBP SOD2 SOD3 SOX30 SPATA13 SPDEF STAT1 SYN1 SYT1 SYT10 SYT9 TCF12 TENM2 TENM3 TENM4 TERT TGFB1 TGFBR3 THSD4 THSD7A TIMP1 TIMP2 TLR2 TLR3 TLR4 TMEM63A TNF TNFRSF10A TNFRSF1A TNS1 TNXB TOM1 TPO TREM1 TRIM61 TRIM71 TRPM7 TRPV4 TSLP VTI1A WDFY1 WHRN WWOX XIRP2 XRCC5 ZFYVE28 ZKSCAN3 ZKSCAN4 ZNF607 ZSCAN31 ZW10
Column: pone.0140885.s012.xlsx-Sheet1-Unnamed_1
Caption: list generation, although we did use these resources in a confirmatory manner (S1 Fig, **S2 Table**)  SNP4Disease and Glad4U genes associated with COPD.(XLSX)  Click here for additional data file

Genes (328): ABCA13 ABCC1 ABCC9 ABHD12B ACE ADAM19 ADAM33 ADARB1 ADARB2 ADGRG6 ADGRL4 ADGRV1 ADORA2B ADRA1D ADRB2 AFDN AGBL4 AGER AGO4 AHRR ALOX15 ANKRD2 ANKRD44 ANKRD7 ANXA5 AQP5 ARB2A ARHGAP29 ARMC2 ASB1 ATP10B ATP12A ATRNL1 ATXN7 AUH B3GAT1 B9D2 BAG6 BICD1 BRD10 BTRC C5AR1 CADM1 CADM2 CAST CAT CCDC149 CCDC174 CCDC38 CCDC71L CCDC91 CCDC97 CCL1 CCL11 CCL5 CD86 CDC123 CDC6 CDH13 CDYL CFDP1 CFTR CHD7 CHI3L1 CHIA CHRM3 CHRNA3 CHRNA5 CHRNB4 CLCA1 CLPTM1L CLSTN2 CNTN5 COL1A2 CRACD CRLF2 CRP CSF2 CSF3 CSMD1 CTLA4 CXCL10 CXCL8 CXCR1 CXCR3 CYP1A1 CYP1A2 CYP1B1 CYP2A13 CYP2A6 CYP2F1 CYYR1 DAAM1 DAAM2 DCN DEFB1 DEUP1 DLG1 DNAH6 DNMT3B DOCK4 DPP10 DSCAM EDN1 EFHC1 EGFR EGR1 EIF4ENIF1 ELANE ELN EPHX1 ERBB4 EYA2 FAM13A FAM227B FBXL7 FGB FGF7 FHIT FLCN FOCAD FRK FTO FUT9 GC GCLC GEMIN5 GLIS3 GRM1 GSTCD GSTM1 GSTM3 GSTO2 GSTP1 GSTT1 GYPA HHIP HMOX1 HNRNPLL HNRNPUL1 HSF2 HTR4 HYKK ICAM1 IFNG IFNGR2 IGF1R IL10 IL10RA IL12A IL13 IL13RA1 IL16 IL17A IL17F IL1B IL4R IL6 IL6R INTS2 IREB2 ITGA1 ITGB8 ITPR1 JAM2 KCNH5 KCNH7 KCNJ6 KDM1B KEAP1 KIAA1210 KYAT3 LAMA1 LINGO2 LIPF LIPM LMX1A LRMDA LRP1 LRRC49 LRRC9 LTA M1AP MACROD2 MAP10 MARCHF1 MAST2 MCC MECOM MFAP2 MICB MMP1 MMP12 MMP15 MMP3 MMP9 MOB3B MOXD1 MSANTD3 MSR1 MTHFD1L MTMR3 MTUS2 MUC5B MYH7B MYO16 NCOA5 NDUFS4 NEDD4L NFE2L2 NFKB1 NFKBIB NHLRC2 NID2 NNMT NOD2 NOS3 NRG3 OPCML OSBPL6 PAX3 PBRM1 PDE4A PDE4D PDZD2 PHACTR2 PHEX PI3 PIEZO2 PKN2 PLA2G2D PLAUR PLCE1 PPHLN1 PPP1R14C PROM1 PRSS35 PRUNE2 PTCHD1 PTEN PTGS2 PTPRD PTX3 RAB4B RARA RARB RBFOX1 RCSD1 RHBDD1 RHOU RPH3A RPS6KA2 SCGB1A1 SCN1A SEMA6D SERINC1 SERPINA1 SERPINA3 SERPINA5 SERPINE2 SFTPA1 SFTPB SFTPC SFTPD SIRT1 SLC11A1 SLC18A2 SLC24A3 SLC26A4 SLC27A6 SLC44A1 SLC6A4 SLPI SMAD3 SNRPN SNTG1 SNX9 SOBP SOD2 SOD3 SOX30 SPATA13 SPDEF STAT1 SYN1 SYT1 SYT10 SYT9 TCF12 TENM2 TENM3 TENM4 TERT TGFB1 TGFBR3 THSD4 THSD7A TIMP1 TIMP2 TLR2 TLR3 TLR4 TMEM63A TNF TNFRSF10A TNFRSF1A TNS1 TNXB TOM1 TPO TREM1 TRIM61 TRIM71 TRPM7 TRPV4 TSLP VTI1A WDFY1 WHRN WWOX XIRP2 XRCC5 ZFYVE28 ZKSCAN3 ZKSCAN4 ZNF607 ZSCAN31 ZW10
Column: pone.0140885.s012.xlsx-Sheet1-Unnamed_3
Caption: list generation, although we did use these resources in a confirmatory manner (S1 Fig, **S2 Table**)  SNP4Disease and Glad4U genes associated with COPD.(XLSX)  Click here for additional data file

Paper: PMC4610675
